Paper: PMC11754656
Source: Rummagene, which extracts columns of genes from supplementary tables. Genes are given as human symbols even where the study used another organism, and not in the table's order.

Column: 41598_2025_Article_87292.nxml-Table_2-Unnamed_0
Genes (28): SLC7A8, GLUD1, ALDH18A1, MYC, SLC6A19, AKT1, SLC38A1, SLC7A5, SLC38A2, PIK3CA, ATF4, SLC3A2, SLC7A6, RAF1, SLC38A5, GLS, SLC38A3, EPHA2, SLC38A7, KRAS, SLC38A8, SLC7A7, PRODH, SLC7A9, BRAF, PYCR1, ALDH4A1, GLUL

Column: 41598_2025_Article_87292.nxml-Table_5-Unnamed_0
Genes (12): ALDH18A1, GLS, SLC7A5, SLC38A2, SLC3A2, SLC7A11, SLC7A8, PRODH, GLUD1, PIK3CA, PYCR1, ALDH4A1
